Paper: PMC3805926
Source: Rummagene, which extracts columns of genes from supplementary tables. Genes are given as human symbols even where the study used another organism, and not in the table's order.

Column: ijmsv10p1746.nxml--Antigen
Caption: defined according to Khan and colleagues 10, and the classification is summarized in Table **3**  Characterization of CEC and EPC in mice and humans by flow cytometry( + )CD45CD133VEGFR-2CD31
Genes (7): CDH5 PTPRC CD34 PROM1 PECAM1 APC MCAM

Column: ijmsv10p1746.nxml--Humans_alternative_panel
Caption: defined according to Khan and colleagues 10, and the classification is summarized in Table **3**  Characterization of CEC and EPC in mice and humans by flow cytometry( + )CD45CD133VEGFR-2CD31
Genes (5): PECAM1 CDH5 MCAM PTPRC CD34
